Source: Rummagene, which extracts columns of genes from supplementary tables. Genes are given as human symbols even where the study used another organism, and not in the table's order.

Genes (5): ABCG2 ABCC4 ABCB1 EGFR ABCC3
Column: v1.xml-Table_3-Unnamed_0

Paper: PMC3232294
